Gene lists read by software from the paper's tables and supplementary files (Rummagene). Names were converted to human gene symbols, whatever the organism studied; row order is not kept.

Genes (5): SIRT1, SIRT2, SIRT3, SIRT4, SIRT6
Column: CBIC-17-1961.nxml--SFP3
Caption: We examined the reactions between SFP1–3 and SIRT6, the deacetylation activity of which is poor.1**2**  Kinetic parameters of enzymatic reactions between SFP3 and SIRTs.[a]SIRT1SIRT2SIRT3SIRT4SIRT6

Paper: PMC5095863
